Gene lists read by software from the paper's tables and supplementary files (Rummagene). Names were converted to human gene symbols, whatever the organism studied; row order is not kept.

Genes (210): PRDM5 ANKRD62 BACE2 CCDC198 LARS2 HIVEP2 FEZF2 BMP7 LATS2 NKX2-2 SPECC1 TGIF1 ADAMTS6 FAM3B LARP4B ZNF281 PSMG1 PRDM7 SEMA3C TGFA KIF14 TMEM260 CD226 TMEM154 DPYSL4 RAB31 COL13A1 SUB1 COA7 CASZ1 LHX2 FRMD6 HDAC9 ACSL3 L3MBTL3 LRRC8D PYDC2 HMGA2 CDKN2B LDB3 INTS10 RB1CC1 MT4 RAD21 PIWIL3 GRIK4 ZCCHC2 NTM FNDC1 IFT54 TRUB1 LGALS2 BCAS1 PTHLH DGKB ABCG1 PLCB4 SERPINB9 KATNAL1 XYLB VWC2 GALNT13 SOCS5 GP2 TRIM32 KCNV2 IFI44 DISC1 DPRX CHL1 CNOT6L ZNF608 SPRED1 BCAT1 SSPN TFAP2C TRIM44 USH2A URI1 NOTCH1 KIAA1755 NDUFB4 TMEM212 RIT2 ZPLD1 SLC35F3 ZBTB20 NFKBIA CXCL8 RNASE9 TXNDC5 MAP3K1 ETAA1 EREG MAGI1 ARHGAP15 MAS1 LMX1B BMAL1 APOL6 LRIG1 DGKH DTNB COL14A1 DOCK5 MTNR1A TBC1D5 ASAH2 RAP1GDS1 LIPT2 KIF16B DEPTOR LOX GOLGA5 ZSWIM4 PTPN13 TNP1 PATJ ASTN2 ENTPD6 KCNQ1 DEFB1 ZFR CAVIN2 ENPP6 TRIM21 TRPS1 MAD2L1 THSD4 BRWD1 MT1HL1 NAALADL2 KCNJ1 TAF1L RIMS1 RIMBP2 PHOX2B NUDT4 SLC47A1 PITPNB TMC5 SOX11 PKD2 STEAP4 NOVA1 MLYCD FAM135A SIPA1L2 GABRP GRHL2 TRARG1 NFE2L2 RASSF2 MAP2K6 TAF4 SESTD1 ANGPT1 MBIP CDC50B EGFR JAKMIP3 VIT OR10G3 ARL15 CES5A INSR SPRY2 OTUD3 ERGIC1 PLCG2 DSCAM FOXO3 AJAP1 SVEP1 AOAH ZFP36L1 MVB12B NUP42 TSHZ2 SLCO4C1 UNC5C SLC25A37 STMN4 MEIS2 TBXT CDC42EP1 CDKN1A EFNA5 ZNF496 TESPA1 CITED4 AZIN1 CDKN2A SP8 TRPV3 TRPC6 DIO2 ANKRD60 NRP2 PTN POFUT2 CMTM7 CLIC4 NXPH1 CEP128 KDSR CCDC171 BRINP3 FOXP4 PCSK5
Column: 41467_2026_77419_MOESM33_ESM.xlsx-Supplementary_Dataset_31_3-Unnamed_0

Genes (260): OSR1 DST ZNF827 ERBB4 ADAMTS5 EPHA3 PRR23E MED6 NT5C1B-RDH14 CTH RAD18 LY6H PDPN CCDC80 HIVEP2 GBP5 WDR75 RASGRP3 PHOX2B MALRD1 COL11A1 JCAD MAP3K1 SIX2 SKAP2 DLG1 WNT7A SIAH2 CCDC33 CAVIN3 FAM120B ITIH5 MDGA1 NEFM MT4 MYO1D FAM204A NCOA7 GLCCI1 CALCRL POFUT2 BCL2 GALNT13 MIPOL1 JAKMIP3 THBS2 USH2A MTX2 MYOM2 FNDC3B HIVEP3 TUSC3 SLC6A15 CAVIN2 ASTN2 KCNQ1 ZNF624 ADAMTS8 RSPO4 PCSK5 AHR BLM PTN EGFR HAUS8 KANK4 HFM1 COL28A1 NDUFB4 TCF12 TMC5 SLC25A26 PTGR3 NALF1 BOD1 VAT1L RNF144B NTF3 CDKN2B GPATCH8 CLEC3A PAIP2B TDRD3 SCEL BACE2 DPT ESD CSNK2A2 PRKCA NFE2L2 ATXN7L1 STAU2 CMTM8 C16orf78 CCDC171 PRKCD EVI5L RIT2 SREK1 GABRP CLDN14 MMRN1 ANXA1 MVB12B RGS1 PABPC1 NT5C1B ATP5PO BMP7 SOX2 MBNL1 TCF7L2 PTPN1 ZSWIM6 KCMF1 PEPD CTCFL SESTD1 BCAT1 MTNR1A CEP170 PLXNA4 CLIC6 LRIG3 TEK LMNTD1 PPIA TMEM212 APOL6 GTSF1 TPD52L1 PLA2G5 GAN HSD17B7 RAN FHOD3 THSD7B ROR2 SERINC5 RIMS1 LRP1B SPRED1 PRLHR MEPCE KIF14 ETAA1 NFKBIA KIAA1755 LPAR1 PKD2 SH3GL3 SPACA6 NUDT4 CLIC4 BSG ZMAT4 MMP16 ARHGAP28 GPC5 ANGPT1 DCHS2 SOX9 VCAN CPA6 PRDM5 MSRB3 FBXO27 RCL1 PDGFRA SMCHD1 STAC TGFA TNFSF8 ADAMTSL3 LIN7A PRTFDC1 COTL1 TMEM273 KDSR DRD5 SEMA3A AOAH ACTR2 KSR2 WT1 RELN CACNA2D3 SOWAHB BRWD1 LRTM1 GPRC5A SUB1 MAGI1 AGMO AIG1 SPTLC3 IRS2 ENTPD6 ANK2 AFAP1L2 PAX1 DGKB ZNF423 VWC2 LMO1 DOK5 TRIM21 TFCP2L1 TRPS1 ENPP6 TM4SF4 SLC35D2 HERC2 DOCK2 TRIM32 GMDS FOXP4 TCP11 PPP1R7 AKAP10 STMN4 SEMA3C INSR RPS6KC1 STN1 CAMK1D IFT56 HEXA NOVA1 ACTBL2 RDH14 ZFR FRMD6 NGFR ZNF32 P4HA2 CALML3 ERC2 EDNRA AMY2A RUNX1 TNP1 DPRX RIMBP2 PABPC4L THOC1 PRDM7 ZFP36L1 DPYSL4 FOXO3 TMEM154 AQP4 MEIS2 TBC1D16 GOLM1 ERCC6L2 PIK3CG NLN COX7C DDX6
Column: 41467_2026_77419_MOESM33_ESM.xlsx-Supplementary_Dataset_31_4-Unnamed_0

Genes (250): ARHGAP28 PPIA HERC2 PKD2 NDST1 PLCG2 COL5A3 GHSR CNKSR3 DGKB EDNRB MIER3 SFXN1 PAX3 MTX2 ATXN7L1 TKT GMDS BMP7 PTPDC1 SPRY2 MT4 DYNLL2 GPR26 DISC1 PCSK5 LY86 ASTN2 PIWIL3 TRPS1 SPP2 NR5A2 PAX7 ENPP6 PDGFRA FHOD3 KCNQ1 KIF14 INSR FTO LMO1 NOVA1 USP18 NAV3 AOAH ANGPT1 HMCN1 CDKN2B PIEZO2 AGTRAP RAD18 UQCRFS1 CDKN1A BLM COTL1 UBE3C SEMA3A LILRB5 TRIM32 PCDH15 SUPT3H SPTLC3 RNF144B HIVEP3 FAM120B MYOM2 GPD2 NTF3 TMC5 OSR1 TMEM212 FHIT PTN DOCK9 CPEB2 MARCHF11 C13orf46 MAGI1 CRBN SCEL TM4SF4 ADRB3 RPP40 UNC13B FAM174B GAN FNDC3B RORB TAF1L ACSL3 COX7C NDFIP2 GPATCH8 ZNF462 RNF150 ABTB3 LY6H AOC1 TCP11 FAM135A LGALSL DPYSL4 CHIT1 ATP5PO RAN TGIF1 GPC5 LAMB3 DEPTOR RUNX1 CLEC3A IFNAR2 BCL11A MAP2K6 POP1 ETAA1 CAMTA1 TMEM273 C1GALT1C1L CABCOCO1 PEPD DTNB ATOH1 JAKMIP3 ADAM28 CDKN2A NT5C1B-RDH14 ACTR2 CLDN14 HUNK NT5C1B CFAP300 SPACA6 RPL39L RP1L1 FOXO3 MYO1D THBS2 SIX2 HSD3B1 PDX1 GPR132 ADGRE1 GABRP GLCCI1 MEIS2 SETD9 LIPT2 CSNK2A2 VIT GABRA1 LIN7A BACE2 TARS1 TMEM260 SLC5A5 NUP42 ZFR RCL1 NLRP12 CHD1 TMEM154 CALCOCO1 MALRD1 AHR ENTPD6 DLL1 COMMD8 CES5A GASK1B MTNR1A SUB1 POM121C GALNT13 HMGN3 KCNJ3 PRDM5 MYCN SEC14L1 PAH THOC1 ZBTB18 TNP1 DPT MDGA1 BMAL1 PLXNA4 WT1 NGF BCAT1 NGFR STAC PABPC1 SESTD1 CAVIN2 NFE2L2 MBIP ANXA1 RIMS1 STMN4 EGFR MTHFD1L NTNG2 NLN CHL1 PTPN1 TGFA ITIH5 SPECC1 AGTR1 NAALADL2 WDR75 LRIG1 HAUS8 SH3GL3 HNRNPLL ARNT2 ELOVL6 C10orf143 DPRX CLIC6 HIVEP2 FAM216B ADAMTS8 FOXP4 PTHLH MMP16 ESD MFGE8 AIG1 UBASH3A KDM5A SEMA3C DSCAM C16orf78 FUT8 APOL6 SPRED1 CD93 ANKRD44 TRIM21 KATNAL1 ARHGAP24 AGMO SMIM13 SIPA1L2 ERBB4 ZNF423 LATS2 NUDT4
Column: 41467_2026_77419_MOESM33_ESM.xlsx-Supplementary_Dataset_31_5-Unnamed_0

Genes (233): TRIM21 ZNF302 CDK18 TRIM44 TRH LRP1B PRR16 PIK3CG FOXO3 PTPDC1 ADAMTS8 CMTM7 KCNV2 TPO OPN4 METTL14 MDFIC MCPH1 RIMS1 CDKN2A EGFR ABCG1 ABTB3 CD226 CASZ1 AJAP1 BRINP3 STAC TNP1 SOCS5 STRIT1 SIAH2 CLPB TMEM212 ST7 CEACAM21 TMTC2 DPYSL4 ENTPD6 TP63 GPATCH8 ERGIC1 TAF1L KRTAP19-8 NDUFB4 CEP128 CNTN5 TGFA NFE2L2 ANGPT1 WRNIP1 SIPA1L2 WDR75 FBXL7 BTG1 ANKFN1 CREG1 TFAP2C GNAT3 PIWIL3 KCTD12 MAS1 BLM MCM9 MBIP MTHFD1L NFIB CAVIN2 C10orf71 PNPLA1 TRIM32 OR10G3 FNDC3B KATNAL1 RSPO4 DOCK5 C1orf159 ADGRA3 SH3RF3 DYNC1I1 LARP4B ADRB3 NLN ASB1 NOVA1 KRABD3 EFNA5 RPTOR SULT1C3 NUDT4 ANKRD62 DSCAM AOAH NBEA TGIF1 RAB38 IGFN1 PRKAR1B HNRNPLL DYNC1H1 BNC2 NEFL GALNT13 MARCHF4 NGFR CDK14 ZBTB38 FUT8 XKR5 ENPP6 CDC50B ZNF804B RRM2 TNR KITLG SMCHD1 COMMD8 SP8 SUB1 GABRP NRP2 LDB3 LRIG1 POFUT2 LTBR ARHGAP24 SERPINB9 MKRN1 ZCCHC2 MDGA1 KCNJ1 FAM135A SEMA3C NFATC2 HIVEP3 NAALADL2 CHD1 MYOM2 TMC5 TBX18 HMCN1 KCNK1 ACTR2 DUSP1 ZNF281 PRMT8 CWC22 MEIS1 LHX2 TMEM154 GASK1B CAMTA1 CHL1 AOC1 PCSK5 NKX6-1 PTPN13 SETBP1 ARNT2 FOXP4 MT1HL1 MAP2K6 ADRA1B MFGE8 ZNF624 ASAH2 PKD2 SESTD1 KIZ BCAS1 SPRED1 SEMA3A HIVEP2 CITED4 ASTN2 ETAA1 LMO7 RPP40 KIF14 ANXA1 PTHLH NTM CCDC91 PIEZO2 DISC1 AIG1 CDKN2B FAM120B DPRX MEIS2 TARS1 LBH MAST4 URI1 USH2A ZNF496 TMEM260 PDGFRA USP6NL BMP7 JAKMIP3 MYO1D STMN4 RPS6KA2 ALOX5AP ZBTB18 OR2S2 TBC1D5 SPACA6 MMP16 COTL1 TRPS1 TESPA1 LIN7A VIT SECISBP2L DUSP10 SH3GL3 DLL1 SLC36A4 DYNLL2 STN1 WWOX CNGB1 CAVIN3 PLCG2 COX7C PRDM5 GTF2A1 NOS2 BACE2 KCNQ1 DGKH
Column: 41467_2026_77419_MOESM33_ESM.xlsx-Supplementary_Dataset_31_6-Unnamed_0

Genes (268): TNPO3 SPIN1 KLRG1 GPR31 CDH5 MAP3K4 SATB2 FZD2 JMJD1C ANKUB1 WWOX CACNA1B LDHA PRMT6 KIAA1614 TGFBI BCR MICOS10-NBL1 ZNF800 POP4 FJX1 WAC PLK2 NT5C1B-RDH14 GASK1B ALDH1A2 SLC4A4 C16orf82 TENT4B PDIA5 TPM1 DCHS2 ACOXL TSC22D2 THSD4 KCNIP4 SUMF1 DPYSL4 HACD2 NUDT7 DYRK1A FEZF2 DOCK2 INSYN2B ADAMTS6 STIM2 PKDCC PKD2 LARS2 NRG1 SMOX GPD2 PHOX2B BICC1 SEMA3D KLHDC7A PSG9 GCA BACE2 SESTD1 TSHZ2 KIAA1755 PDCL3 BMP4 RPGRIP1L CREB5 YWHAE NTF3 TBXT PDE8B MAGI1 EGR2 STMN4 RAMACL MTNR1A CCDC71L CALML5 ZFP64 SEMA3C LHFPL4 RIPK2 ZNF704 CFAP52 RDH14 ZBTB7C SEL1L TAFA5 SLC35F2 ERICH3 ZSWIM4 STC1 ASAH2 ZBTB32 AMOTL1 ADAM12 ZNF709 AFAP1 FNDC3B ZNF250 CACNA2D3 NRP1 LRTM1 ENPP1 TTC21B AGR2 MSRB3 LHX8 CMKLR1 AGAP1 DYRK2 FAM110C SOX11 LATS2 ADAMTSL3 NT5C1B PRDM6 ZNF536 ZNF730 SH3PXD2B THBS2 TBC1D22A TMEM273 TJP1 PTPRT NFIL3 NAV3 TRPS1 PLCXD3 MICOS10 RNF150 ZNF22 MCTP2 DESI2 FOXP4 RBFOX2 INSR GALNT18 LMX1B PRDM5 OSR1 SALL1 EDNRA TXNDC5 CDH18 JCAD SOX9 KCTD1 SERP2 NOP58 EGFR CFAP99 MCHR2 SLC35G3 CRP LTBP1 GDA DDX11 RFC4 KIZ EPHB2 SLC8A1 ADAMTS19 SP140L JAKMIP3 RAD21 GPR148 LMNTD1 ADAMTS8 GNRHR DOCK5 IFT43 BMP7 PPP4R1 CDKN2B SSUH2 TNP1 FBN2 LIMCH1 INHBB SLCO2A1 NPAS3 CNOT6L HTR1B SLITRK3 ADAMTS15 NAT2 EDDM3A KCNJ8 AOAH FLI1 BCAT1 CTAGE1 ZFR BMAL1 CDK6 BCKDHB SC5D LRIG1 CEP120 SLC25A37 VPS4B DEPTOR DNMT3A HDAC9 ZNF319 SLC25A21 ACTN2 EPHA7 NDFIP1 SPRED2 RIT2 EQTN COL21A1 MTCL1 ADCY5 AQP4 HSD17B12 UPF2 CD163 NRXN3 XKR3 PAX1 GPRC5A UBE2L5 GLYAT TBX3 FOXP1 SUPT3H FOXO3 EMILIN2 FLRT2 TGFA TMEM106B PTPRM SKOR2 AZIN1 AKT3 MPHOSPH6 NEUROG3 WARS2 DHRS3 RNF217 STX8 GPM6A ROR2 CMTM8 KATNAL1 PRDM7 PLEKHD1 ERC2 GSX2 FKBP9 TLR1 ADAM22 ZNF883 DTWD2 KBTBD11 CALM3 CDKL1 GALNT13 EPB41L4A STON2 DRD3 ZBP1 ATP9A FAM135A ZFP36L1 CTNND2
Column: 41467_2026_77419_MOESM33_ESM.xlsx-Supplementary_Dataset_31_7-Unnamed_0

Genes (261): ADAMTSL3 CNOT6L DNAJC10 GALNT18 HS3ST2 PTPRM ADAMTS15 MED23 EQTN PCDH17 INSR KIAA1755 PDE8B GLYAT ACOXL INHBB NTM PRKCE MECOM FBXW7 ZNF845 EGR2 ACTN2 NUDT4 SMCO2 GPD2 PSMD6 LRIG1 ENPP1 ZNF800 CDH18 C12orf75 THSD4 L3MBTL3 STC1 MSRB3 EPHA7 OSR1 PKD2 GYPC FNDC1 GDAP1 PAX1 RGS8 PSG9 ZBP1 GALNT13 CRBN RNF217 PTPN14 ERBB4 PREX2 RASSF2 PRDM5 SMAD6 FLRT2 RAD21 FOXO3 GPR139 KLRG1 SVEP1 PTTG2 CDH5 PRPS1L1 JAG1 CLEC14A SIK3 MAPRE2 LRTM1 EPB41L4A DESI2 ZBTB7C FAM110C CCDC54 NOG TNFSF9 LHFPL4 SLCO2A1 NUB1 MLYCD COMMD10 JCAD ZNF518B SLC24A2 COL21A1 COL14A1 AGR2 EPB41L2 CRP ZFP36L1 SLC4A4 ATE1 FAM20A SEMA3C GPM6A ADAM22 STPG2 NAV3 ABHD17C TNP1 VEGFA DST SOX9 CMTM8 STON2 SEL1L LIMCH1 DOCK2 OMP TSC22D2 VCAN PDGFRA DYM KIF21A FBN2 PGR NAV2 RNF150 PHOX2B ANK3 PTPRT NDUFA8 SNX19 GPRC5A MAP3K1 RTP4 SSTR2 TRPS1 CAVIN3 FREM2 TRIL KIAA1614 SAXO1 MICOS10-NBL1 RIT2 SLC25A52 UBN2 FAM240A RGS9 ST18 ASAH2 DYRK2 FKBP1A SLC8A1 GPAM THBS2 CXCL8 CTNNA1 HTR1B TSPYL5 APOL6 INSYN2B TLR1 MDGA2 TOX CCN3 ERC2 VPS4B FAM135A DDX6 FEZF2 ZSWIM4 KATNAL1 C6orf58 MINDY4B RALGPS2 CFAP99 SPOPL PLCXD3 STMN4 SLC25A37 CTH ALS2 MAGI1 MTCL1 CCDC40 CD209 CDK6 AFF1 KSR2 VXN RBM47 LYZL1 ZNF536 HMCN1 TGFA KCNIP4 RBFOX2 SESTD1 RPGRIP1L DNMT3A YWHAE TBXT LMX1B CCBE1 FRMD6 EGFR SEMA3D VWC2 LRP2 CDKN2B BCAT1 PITPNB SLAIN2 CALML5 KCNQ1 TSHZ2 BMP7 ERICH3 DCHS2 AOAH QRFPR JAKMIP3 PLXNA1 HAUS8 EDNRA AZIN1 RIPK2 ROR2 PRDM6 NTF3 PRMT6 NUDT7 AMOTL1 GSX2 KBTBD11 FZD2 IFT43 FOXP4 PRDM8 MTNR1A SOX11 BMAL1 ADAMTS8 TXNDC5 ZBTB32 USPL1 CUX1 FLI1 RIMS2 CCDC198 ZNF608 ZFR CREB5 OTUD3 SLC17A8 LARS2 NPAS3 BACE2 PARD3 AGTR1 STIM2 ANKRD62 LHX8 CACNA2D3 MICOS10 SPRED1 ZNF438 ADAMTS6 HDAC9 PDCL3
Column: 41467_2026_77419_MOESM33_ESM.xlsx-Supplementary_Dataset_31_8-Unnamed_0

Genes (230): CXADR ANKRD60 HNRNPA3 FGL1 ZPLD1 DISC1 RNF150 SSPN TSC22D2 LIMCH1 SALL3 THAP12 STPG2 SLC47A1 BMP6 PYROXD2 SNX19 CCDC71L TMEM154 ROR2 CMTM8 ARL15 ZNF438 FLI1 C12orf75 CXCL8 MVB12B TAF1L SYT1 NAV3 ARHGAP42 SMCO2 LMNTD1 ENTPD6 TXNDC5 CBR4 LONRF1 MLYCD ZP4 INS-IGF2 TSPYL5 INSYN2B SLC35G4 NRP1 CUX1 TGIF1 HTR1B TMIGD2 SHISA9 PHOX2B ASAH2 EGFR FAM3B MEF2C PRDM8 BMP7 KDSR DNAJC10 MAP3K1 VPS4B COL14A1 SEMA3C BMAL1 ZNF608 NKX2-2 ZBTB7C TAFA5 HSD17B2 CLIC4 FZD2 SLC35F3 AGR2 DOCK5 KCNIP4 TBC1D1 MAGI1 RASSF2 MYO16 SAMD7 PRTG SIM2 CCDC171 AFDN CCDC40 CTNND2 LMX1B SLC36A4 CDH5 BCAT1 BTG3 JPH1 PTPRM CCBE1 ADAMTS17 NPS FNDC1 SLC24A2 CYP26B1 SLCO2A1 CENPW DST ADAMTS15 JCAD TYW1B SPIN1 EQTN SP8 CAVIN3 TMTC2 SLC25A37 BCR AJAP1 PITPNB MKRN3 DYM NUDCD3 ST18 INSR DOCK2 SLCO4C1 INTS10 RNF217 TESPA1 PRDM6 SVEP1 TBC1D5 PDGFRA TBC1D22A RGS8 AMPH PLXNA4 CCDC198 TNFSF9 STIM2 TBXT COL13A1 FBN2 NAV2 APOL6 TGFA TMEM132B HDAC9 PRDM7 DCDC2C COA7 ZSWIM4 RNASE9 PRDM5 ADAMTS6 JAKMIP3 CNOT6L CDKN2B SPRED1 TRPV3 KIAA1755 TG CNTLN MTNR1A GLI3 HAUS8 MMAA MSRB3 MT4 GRHL2 EREG ZFR ETAA1 TNP1 KIF21A CRP RTP4 SETBP1 RIT2 ALS2 OTUD3 THSD4 DCHS2 SUMF1 LARS2 SEMA3D CCDC124 PBX1 ZNF496 NDUFA8 ADAMTS8 HMGA2 BMS1 PTTG2 ZFP36L1 TRAPPC8 MTCL1 APBB1IP FEZF2 RB1CC1 SCARA5 AFF1 IGK SOX11 PLCG2 NOTCH1 TNFRSF21 NBAS ATE1 FAM135A ZCCHC2 ABLIM1 ASTN2 KCNJ1 ZNF704 ZNF799 LOX SLC35F2 VCAN HSD17B12 ARHGAP12 PKIB SAXO1 PTPRT TRIM32 TUSC3 KNCN UNC5C POFUT2 SESTD1 TAF4 CSNK2A2 TFB1M KCNV2 KLF15 SFMBT2
Column: 41467_2026_77419_MOESM33_ESM.xlsx-Supplementary_Dataset_31_9-Unnamed_0

Genes (295): SVIL STAU2 VPS26C AICDA SIM2 C16orf78 HAUS8 LRCH1 ZNF438 MC3R CTCFL ROR2 BCKDHB ZNF423 NKX2-8 RBM24 PDE7B PRKCI TCF12 OSR1 PRTFDC1 KIF14 ACOXL IL20RA MCM9 PDZRN3 AUTS2 RTN4R EDDM3A PRRG2 MINDY4B DCC FOXP1 MMRN1 CFAP263 GBX2 ERC2 SLC12A8 PRDM14 CHD1 PEPD FGB SLC8A1 POU2F1 TPD52L1 TCF4 WWC1 IFT70A ACOD1 ROBO2 TBX18 FLI1 SNTG2 SLAMF7 TBL1XR1 MICOS10-NBL1 VAV2 TIMM22 FZD2 RUNX1 SV2B PTGER2 UBE2U GCA ERCC6L2 ITGA9 ADAM12 PALD1 TBXT PRR16 REC114 TIPRL HIVEP3 SMCHD1 TRPS1 THSD4 JCAD SOX11 CELF5 FMO4 PDGFRA ZNF883 SLC30A1 SALL1 RNF113B SYT17 ABCA4 NT5C1B C16orf82 SLC36A4 ENPP1 NUDT7 EGFR FOXP4 SH3GL2 FOXC2 CLEC3A RPS6KC1 RAN NAV3 CCNE1 PYGO1 TMEM273 ZBTB44 SUSD1 POU6F1 WDR75 MALRD1 PKDCC RGS9 SUSD5 RDH14 RIMBP2 FAT3 ADAMTS6 CEACAM18 B3GALT1 ADCY5 NTM AIG1 CARTPT OXT PRDM10 PPARGC1A ZNF827 AVP KIF26A MIPOL1 GLCCI1 DENND2A SLC38A1 ENGASE SPATA46 GNA13 AGMO WASHC2C PRDM6 FHOD3 PAPOLA RAMACL UST TFAP2C SLITRK3 ADAMTS15 ACTR2 KLF14 HDAC9 CRIM1 DHRS3 MEIS2 SEMA3A TMEM171 BLM GMDS ATP10A TMCC1 FBN2 ABR LRTM1 DLEU7 ACTN2 MRPS9 LRMDA NKX6-1 ADAMTSL3 FZD7 ADAMTSL1 ASB1 C10orf71 YWHAE SLN BCL2L11 EIF3M FNDC3B ZNF32 PDE4D TAMM41 HMCN1 AGA GSX2 SOX9 TMEM212 RD3 ASAH2B CALML3 DACT1 EPDR1 JAZF1 NT5C1B-RDH14 CRHBP NPAS3 SREK1 STN1 CREB5 MTX2 NRP1 CPAMD8 TMCO5A HIC1 ACTL8 P2RY1 CAMK2D EPHA3 GGT1 MPP4 MCPH1 TOP2B ACP5 AQP9 C8orf74 SH3GL3 ENPP2 ALDH1A2 PTPRT MSX1 DPYSL4 HMCN2 SNTG1 DYNC1I1 MN1 PTPRG GPC5 PRR23E XKR4 ARHGAP28 CDKN1B PECAM1 CD83 ZBTB7C MKNK2 CFAP418 TNR MECOM RIMS1 DHX38 KLHL6 FBXL7 KCNK9 WDFY4 DPRX DLG1 CADM1 P4HA2 PTER ZNF250 NEDD4L GRAMD2B SERP2 COL11A1 BAZ2B TXNL4B ATG7 NEFM ZC3H11B RPS6KA2 SSUH2 PAX1 SOX2 DOK5 SFRP2 PPP3R1 AFAP1 KCNB2 ASF1A GPRC5A BNC2 BCL2 RASGEF1A ARK2C PHOX2B ETAA1 BMP5 SNX19 DCT RBM19 NAALADL2 CACNA2D3 FGR MYT1 PRTG ADAMTS8 RNF150 SIX2 RNASEH2B SORBS2 TSKU TACR3 PIK3CG B4GALT5 LOX STIM2 ISM1 ERICH3 POSTN ITIH5
Column: 41467_2026_77419_MOESM33_ESM.xlsx-Supplementary_Dataset_31_10-Unnamed_0

Genes (295): DPY19L2 UST GPC5 FGR SLC9A9 SNX19 TGFB2 PDGFRA TECPR2 PICALM TAL1 TMTC2 MGST2 NBAS ALDH1A2 CPXM2 ENPP2 RBBP8 ATE1 CMSS1 WWOX CARTPT MINDY4B HMCN2 TMEM212 RAN ITIH5 DENND2A ZNF827 HCN4 AOC1 DPT PRDM10 SLC24A3 FARP1 SETD3 GOT2 PRDM6 MGAT4C LRMDA LRRC32 TMCC1 NT5C1B HINT1 ARHGAP15 SETBP1 FBN2 NPAS3 AIG1 HDAC9 ENPP1 PDE7B C16orf78 SRD5A3 BMP6 ACOXL ATG7 ALX1 FNDC3B SLITRK3 PDE9A FLRT2 PRTG TBXT TRIM32 ADAMTS8 ZBTB44 SLC25A52 ROR2 PCDH20 FBXL14 HTRA3 CACNA2D3 JAZF1 FILIP1L P2RY1 ATP8A2 PTHLH CRIM1 EGFR MBIP FAM20A CDH5 ADAM12 MTR CLEC3A MARCHF11 RGS9 TCF4 ASB1 ANKRD44 LILRB4 MSX1 CEACAM18 SOX11 SATB2 PRDM14 AGMO ROBO2 LRTM1 LYPLAL1 ACTR3 ACTR2 POSTN WT1 ADAMTS20 MAGEL2 HMCN1 TOP1MT OSR1 LRPPRC PDZRN3 ATF7IP2 NUDT7 PRKAR1B SEMA3A SH3GL3 TRPS1 ERCC6L2 MTX2 VCAN ITGA9 EFNA5 DLEU7 JCAD ADGRG6 ADCY5 NAV3 HDGFL1 AUTS2 CHD1 FAM120B COL21A1 ADAMTS15 ADAMTSL1 MKNK2 WIPF1 DET1 VIT CCDC91 PAPOLA MCPH1 BCL2L11 POU6F2 STIM2 SEC14L1 GBX2 TXNDC5 CALML3 PAX1 FBXL7 RDH14 SPACA6 GOLGA6L7 MKRN1 SIM2 MDGA2 NTM RAB3IL1 COL6A3 SALL1 NIPAL2 NT5C1B-RDH14 PDGFA GJB6 THSD4 HOXB8 NSG2 EOMES FAT4 ZNF883 C10orf143 RNASEH2B TARS1 VAV2 ADAMTS17 APLNR ERBB4 GCA SLC22A3 C4orf36 GLCCI1 DLL1 BCL11A GPAT3 C10orf71 SUPT3H KIF14 SLC17A6 ADAMTS3 PLEKHH2 C1GALT1C1L OR7A17 MMRN1 FOXP4 CBR1 SSX2IP TENT5A PEPD GPRC5A B3GALT1 FLI1 FTO MICOS10-NBL1 EGF WASHC2C KDM5A SLIT2 MYOM2 AHI1 DCHS2 SFRP2 TMCO5A MECOM DAAM2 BCAS4 TBX18 DCC ATP8A1 MALRD1 LPAR1 CREB5 FAM171A1 ZBTB7C RNF150 CIMAP3 STN1 CCR4 ARHGAP28 FAM240B EPDR1 ERC2 CCBE1 PDZD2 PHOX2B ECT2 ANXA1 RORB EBF2 RNF113B CXCL1 BLM MEIS1 BMP5 MCM9 GMDS PRR23E FHIT FZD2 ADAMTSL3 SOX2 GCH1 AOAH ZNF423 ZC3H11B SNTG1 SLC5A5 SH3PXD2A DNMT3A MEIS2 FAM181A OXT SNTG2 THSD7B CDH12 USP13 ZNF438 RALGPS2 AVP MAP4K4 ASF1A ESR1 TFAP2C ATP10A ELN HIVEP3 QKI ZEB2 LMX1B HIVEP2 OTUD3 TPD52L1 MSX2 SVIL HAUS8 STAU2 ABCA4 SPATA31D1 WWC1 ERICH3 SECISBP2L ZBTB16 TNR MSR1 UBE2U
Column: 41467_2026_77419_MOESM33_ESM.xlsx-Supplementary_Dataset_31_11-Unnamed_0

Genes (246): TNFRSF11B HMCN1 SMAD1 SEC61G DR1 SNX19 PTBP1 TMEM212 TEX35 ETV6 MAP4K4 LRMDA PITPNB KLK4 PRPF18 PDE7B FBN2 SEMA3A NT5C1B ZBTB7C JCAD FZD2 OLFM1 ZBTB16 WASHC2C CNTNAP3 GHRHR WWC1 SPRED2 CAMK4 APELA SNTG2 C1GALT1C1L LRTM1 CCDC91 DUSP16 TRH MN1 MTR DNAJC10 PRKAR1B OSR1 ENPP1 HTR2A MTHFD1L TARS1 EFNA5 ZC3H11B SLC36A4 ELK3 RP1 GMDS WWOX SH3GL3 CABCOCO1 EFEMP1 KCNQ2 GLRA3 PYHIN1 FAM181A RAD51B ASXL2 SEL1L3 SLITRK5 UST ROR2 CAVIN3 SFRP2 MDGA2 GLRX3 INSR COL26A1 LRRC32 PDE9A POLL ADAMTS8 CNKSR3 THSD4 KIF26A HIVEP2 FGF5 DHX37 KIAA1755 PDZD2 HAUS8 GLCCI1 NFIB BLM RASSF8 KLF11 BARHL2 EGF YWHAE TGFBR3 LRRC49 ADAMTS15 GPAT3 LRRC3 TGFA LYPLAL1 IFIT2 TNR ATG7 EGFR AGMO LEP CHD1 MEIS1 ADAMTS1 ZNF365 C10orf71 ADAMTS3 MCPH1 ADCY5 TNS1 TXNDC5 CDH5 FAM120B CTSO CDK1 VCAN SLIT2 AIG1 SPIN1 PTHLH ACOXL HSD17B2 BNC2 FAT4 MKRN1 BMP5 BMP6 BCL2L11 NDN PARD3B HSD17B3 SLC25A52 MSX2 ARID1B NT5C1B-RDH14 HIC1 ARHGAP28 SLC14A2 ZNF280D GREB1 ACSM4 ADAMTS20 EMP1 MFAP3L FERD3L CCDC34 SLC8A1 SETBP1 NIPAL2 FBXL7 ADAM12 MALRD1 RNF150 GLT1D1 SLC5A5 ODAD2 FMO4 MINDY4B CXCL1 USP6NL WNT5B CBR4 TACR3 SMIM31 FOXP4 HIVEP3 PIK3C2B HDAC9 HS3ST1 TGFB2 FLI1 CPXM2 CEP128 SUPT3H PLXNA1 CALML3 SH3BP2 LONRF1 FNDC3B RGS9 TBX18 CLCA2 SDK1 ENPP2 VAV2 TENT5A EQTN FER1L6 C8orf74 SMUG1 TMEM132C TG ATF7IP2 GSTA3 TBC1D22A MECOM PDGFRA GBX2 HS6ST1 ANKRD44 ECT2 TPO SLC30A10 SLA PLCH2 STN1 MGAT4C LPIN2 MDFIC SALL1 MAGI1 ROBO1 PLXNA4 FHIT STIM2 EMP2 SSBP2 ZNF438 CACNA2D3 DACT2 TMTC2 PTPRQ LIN7A ADAMTSL3 STAU2 ZNF799 NKX6-1 C16orf95 SIM2 NAV3 CRIM1 DCHS2 ADAMTSL1 ACTR3 RYR2 RBBP8 ADAMTS17 DLL1 QKI LIMCH1 PRPSAP1
Column: 41467_2026_77419_MOESM33_ESM.xlsx-Supplementary_Dataset_31_12-Unnamed_0

Paper: PMC13677749 (part 3 of 3)
